Gene lists read by software from the paper's tables and supplementary files (Rummagene). Names were converted to human gene symbols, whatever the organism studied; row order is not kept.

Genes (47): GOT1L1 NKX6-3 SLC20A2 ERLIN2 UNC5D FGFR1 POLB ADAM2 STAR NSD3 LETM2 ADAM18 KCNU1 TM2D2 TACC1 TCIM EIF4EBP1 PLPBP LSM1 GPAT4 PLPP5 BAG4 PLEKHA2 ADGRA2 RAB11FIP1 ZMAT4 ASH2L HTRA4 DDHD2 IDO1 ADAM9 SMIM19 ANK1 ADRB3 ZNF703 PLAT IKBKB IDO2 ADAM32 DKK4 GOLGA7 SFRP1 KAT6A BRF2 VDAC3 GINS4 AP3M2
Column: fendo-13-914863.nxml--Gene_Symbol
Caption: containing 43 Online Mendelian Inheritance in Man (OMIM) genes ( Figures 2A, C and **Table 3**)  List of genes in the deletion regionUNC5DKCNU1ZNF703ERLIN2PLPBPADGRA2BRF2RAB11FIP1GOT1L1ENSG00000285880ADRB3EIF4EBP1ASH2LSTARLSM1BAG4DDHD2PLPP5NSD3LETM2FGFR1C8orf86TACC1PLEKHA2HTRA4TM2D2ADAM9ADAM32ADAM18ADAM2IDO1IDO2TCIMZMAT4SFRP1GOLGA7GINS4GPAT4NKX6-3ANK1KAT6AAP3M2PLATIKBKBPOLBDKK4VDAC3SLC20A2SMIM19

Paper: PMC9359072
